Paper: PMC9650272
Source: Rummagene, which extracts columns of genes from supplementary tables. Genes are given as human symbols even where the study used another organism, and not in the table's order.

Column: Table_2.xlsx-Sheet1-id; Table_4.xlsx-Sheet1-id
Caption: shown in Supplementary Figures 4 - 6 . In the COVID-19 dataset, we identified 3**2**  The expression of HIV differentially expressed genes  Click here for additional data file
Genes (1511): RPS12, RTN1, SLC35A5, MICB, LGTN, IGFLR1, MT1A, CETN1, CD160, GART, TCEA3, LRRN3, CSNK1G1, NET1, HLA-G, DENND1C, RIPK3, TRAPPC14, XKR8, RAB11FIP1, FICD, PABPC1, KPNA2, SAR1B, MAST3, CUEDC2, ZNF395, COX5A, RPGR, MTMR4, RAPH1, RPL32, KIF2C, ATP8B4, RRM2B, RHOC, ABI2, LARS1, SUMF1, IL2RA, RBL2, ZNF671, TBC1D7, TTC16, C8G, ACAA2, PSMB8, CNTNAP1, CSF2RB, SLC39A11, KIF20A, IFT38, GPC2, RPS25, UBA6, IL15, LYRM4, EGR2, MPEG1, TNFRSF10B, NR1D2, WLS, RPA4, RASSF1, TBC1D5, APOBEC3F, DCANP1, FRY, MID2, OTULIN, PRPF6, CD2, RTL6, AKIRIN1, FBXW2, MAMDC4, AFAP1, ZNF10, ACAP2, CYLD, TTC3, ZNF331, CD40LG, CHMP5, NOG, PHF13, TNFRSF17, AZI2, ITGAL, STAT2, EPHA4, RPS20, TOP2A, PVRIG, ISG20, PTGDS, SLC1A4, CAMSAP2, TSLIG2, IDNK, CAMK2N1, PSMB2, XPNPEP1, PSMC2, RPS29, PECAM1, MFSD6, RPS13, VASH1, LGALS9, RAPGEF6, TDRD7, C1QB, TARS1, DBNDD1, CASZ1, CCR7, CMC2, NAP1L5, CCR10, ATXN7L1, GPRASP2, IKBIP, KISS1R, SCMH1, ZCCHC14, PPP1R8, PAQR8, NSG1, DMWD, LGALS2, ESPL1, SCML1, VRK2, ZNF668, PIWIL4, STOM, UBA7, IQCC, HES4, RBM45, ZHX3, BCL9, TUBA1A, RPS6KA5, PSMC1, DDIT4L, TPST2, INPP1, PRF1, SPAG9, ZDHHC13, ARK2C, DYNC2I2, PSMB6, SKAP2, HAL, PSME2, GBP3, SNAP47, TMEM62, PARP12, NDUFB1, ZNF385A, H4C12, NLRC5, KLHL34, CMPK2, SEH1L, S100PBP, ZNF358, MCM6, CLIP3, COQ8A, XRN2, IL32, VPS13B, TCN2, HROB, TAP2, ISM1, PRR11, TAF1B, MRPL36, RAB8A, MCUR1, IMPDH2, POLR1E, SORL1, TTLL4, DYM, DIP2C, CAB39L, KIF20B, BPNT1, SP110, CD19, FBXO6, ZNF688, MAD2L2, VPS26B, SCD, SIN3B, PARP4, MT1F, PDE4B, TENT5A, RORC, CCL5, GALM, PLEKHG3, NAP1L1, PRKCA, GPSM1, NTRK1, H2BC5, SLC25A4, C1orf122, WEE1, NT5C3A, TGFBR2, ID3, MRPL10, SGCE, AMD1, OGFRL1, PPIA, HDC, PTOV1, KLHDC8A, C21orf91, H2AC17, PML, TTK, RPS3, CENPN, RBM4B, RXRA, NUSAP1, TMED10, HIC2, IFI44L, RESF1, KIF15, MTAP, UBE4B, ABCC5, BRD8, LIPE, STOML2, NDUFA9, TMEM43, MOV10, SLFN11, PRNP, ECRG4, TRIM6, SAPCD2, DGKQ, SQLE, PCBP2, ASB13, CCNY, CENPL, KIAA1958, RPS6, ANXA6, TAP1, CKS2, PMEPA1, SPP1, EEIG1, SMC2, FBLN5, RCAN3, MAD2L1BP, SLC45A3, TERF1, ADRM1, SH2D1A, CHMP7, HPCAL4, SGK1, POLR3GL, PKIA, UBR1, GNAQ, APEX1, NUDT18, PCYOX1, PHPT1, ZIK1, GZMH, FBLN2, ZC3H12A, PDZD4, SNRK, ALKBH2, MSC, CTSC, RTL10, DUSP6, ATP2C1, NDE1, TRIM14, TAF10, CDT1, NMT2, SLC25A35, SLC38A11, GSTK1, SNRNP35, RAB5B, RAD9A, RNF31, CD80, PDXK, KDM4B, RUNX3, ATP6V1A, UST, WDR73, BBS2, SUSD1, GPR84, IL2RG, IFI44, KLHL22, RPL30, EIF2S3, ILKAP, C17orf58, H3C4, NAA10, CMC1, TMEM63A, OAS1, TGFBI, HJURP, C1orf21, SGO1, TRIM27, PRXL2A, CD4, ACOT7, PDLIM5, MRPS18A, PTMS, EEF1B2, CALR, SLC25A20, POLE2, NAPA, TXNDC12, GLCE, CCDC28B, PHF11, PRSS23, MMGT1, APBA2, SUB1, RNASE2, GBP2, EFHC2, APOBEC3A, DNAI3, PLSCR1, PPP1R13B, ADRB2, FOS, WDR45B, PARP15, MBTPS1, PATL1, RPL14, RUBCN, PLAAT4, CCDC102A, ARSG, ZCRB1, CNTNAP2, PAK2, CXCR3, CIAO2B, TMUB1, LY6E, MCOLN2, PIK3IP1, TCF20, DTL, SERINC5, IFNLR1, FAF2, CABLES2, HERC6, UBE2L6, OXA1L, CHD6, CCNB1, EXOSC9, TRMO, FAM174A, THAP7, TPPP3, HABP4, HBP1, RAB9A, INSIG1, NDC80, RPL8, SHFL, CRLF3, POLQ, RRAS2, DUSP5, SDF2L1, CFB, STAT5B, SECISBP2, SAP130, BPNT2, MIDEAS, LDOC1, LDHB, GBP4, SLC12A6, GLS2, KIF21A, CENPO, DNAJC7, HIVEP2, LMBRD1, FBXO15, PARP10, CCR2, GLIPR1, RRM2, TRIM56, ZFAND2A, EIF3E, FANCI, SLC12A8, RALGDS, EIF3L, VCAM1, DTX3, BTG3, PIK3CD, FCHO1, KLHDC7B, RPS5, SLC66A2, PRMT2, AP1S2, C19orf12, CDCA5, SCO2, FABP5, BIK, HKDC1, MT1G, ATF4, ERF, IRF8, TNFRSF25, PCYT2, MICU2, CD8A, LILRA1, IL21R, ADGRG5, TXNDC11, BUD31, CAMK1D, NOP53, MIF4GD, ABI3, DNAJB6, CD8B, EEF1A1, NSMF, KCND1, SERPING1, DUSP2, OAS2, POGLUT3, CLIC3, NDUFA7, CDK19, RPL38, TMEM135, H4C5, TESPA1, EGLN1, NDUFC1, TSC1, CCDC24, IRF4, CLEC10A, CUL1, RAI1, THRAP3, WIPI1, TUFT1, TRIM22, PDXP, CBLB, HELZ2, NELL2, MITD1, TNFSF8, ZNF337, CSTF2, FCRLB, RHBDF2, TNFRSF13B, BTF3L4, SLC46A2, SSBP2, WDR19, DNAJB1, TRIM44, CDC20, EPHX2, RNF214, CIPC, TRAPPC2L, AXIN2, FBXO5, SERPINB9, MYL12A, KLRG1, MED20, DYNLT2B, APOBEC3H, MASTL, KRT18, SLC9A1, SAP30, NFKBIB, NDFIP1, LCN2, NEXN, C2orf15, RPL13A, TGM3, PTPRCAP, TSHZ2, NIPA2, PIN1, GPX6, RGL1, ALDH2, SPATS2L, NKG7, PUM2, NCOA7, CIP2A, ZBP1, UBE2C, CASK, SAMD9L, HMGN4, EXOSC3, TBCE, SELENOM, RNF44, ARHGEF3, RBP7, SON, DDRGK1, P2RY6, LSS, CCDC106, ARHGAP23, HEATR9, ACAT1, ITGA5, TSR1, NBN, DDHD1, TRAF6, SLFN12, ATXN2, CDK12, HNRNPDL, POU4F1, WDR86, PRRT1, GCNT2, SATB1, CLIC5, RPS23, SIRT4, IL12RB1, AVIL, MTMR11, SCAF8, MAPK13, SKA1, AURKA, FIRRM, BRD1, SHLD1, PLXNA1, PTPRE, SIK1, RPL6, CLK2, MRPL16, ZNF219, STX4, SELENOI, C2, HARBI1, SLC2A1, IFI27L1, HMGCS1, MSMO1, XAF1, SP1, PBX4, MBD6, TRIM11, SAMD1, RYR1, TRIM38, JAKMIP2, CRTC1, RACK1, TIMELESS, NME3, NMRK1, HOXC4, FCER1A, TMEM106B, TMEM106C, POMP, CPVL, COMMD1, TPX2, LSP1, TMEM60, PACSIN2, F2R, H2AC13, INTS7, NPHP3, B3GALT2, IFIT2, C8orf33, INPP5A, WDFY1, FOXD2, GMCL1, TRAPPC6A, AMDHD2, GSDMB, CTRL, ZMAT5, CDKN1B, SASH3, RASGRP3, ABCA1, IL18R1, APBA3, DNASE2, RAB3GAP1, APRT, TFRC, LRR1, UQCRFS1, SERPINH1, ZNFX1, ARMC10, IFIT3, TPR, H2BC12, IFIT5, SIAH1, KLRD1, PLEKHF1, GSTM3, FITM1, SLC27A1, CDC14A, PID1, USP34, TNFAIP6, PTPRN2, OBSCN, ZKSCAN7, CDCA4, TIMM23, FANCL, AXIN1, NABP2, TPM2, STIMATE, TSPAN17, PHB2, DHX58, BLM, HCST, PIGM, ROBO3, SH3YL1, PPP1R3E, RECK, FOXC1, MAD2L1, PARP14, MTHFD1L, EHD1, BTNL8, PAN2, SYT11, GPR174, FBLN7, TRIP13, CERK, SMAP2, ANKRD33, EGLN2, CCR6, ZNF593, ASCC1, VCPKMT, ZNF410, PYHIN1, KDM3A, HSD17B11, GOSR2, FCGRT, SSH2, TOR1B, TMEM204, AGK, FAAH2, CDC50B, ZNF213, ACKR3, TNIP3, MINDY3, PATJ, LGALS3BP, FGF9, UBQLNL, IFI27L2, FEZ1, BPHL, RUNX2, C1orf115, ACSL5, SIX5, DDIT4, CBL, NR3C2, KCNK12, RABGAP1L, LRRC42, GK5, DLGAP5, HIBCH, ADAR, TAF4, CENPE, LRP8, MACIR, BANP, PASK, ADGRE3, ETFA, MED6, LST1, PBDC1, HSD3B7, PARP3, ITGB7, PPP2R2B, MCM2, NCOA5, KRT73, CDC25A, CD63, CCL3L1, ARSD, INTS12, SMARCAL1, MME, HACD1, THNSL1, CRK, OCRL, TCTN1, AURKB, PPP2R2D, ATP1B3, EIF4G3, POLR2F, ZSWIM5, VPS33A, CXCR6, ANKRD39, C6orf47, SAT1, LAP3, EED, ETNK1, CDKN1A, ARL6IP1, SESN2, ZNF707, CRYL1, BORA, ABTB3, IL7R, GAB2, BBS4, HAPLN3, TMEM8B, SLC12A9, NHERF1, SLC38A10, GAL3ST4, CCNF, ZCCHC2, FAM168B, FCER2, CD28, SERBP1, BPI, LRRC26, BRWD3, ESD, STK39, TNFRSF10A, TOX, RPL7A, CD101, DHRS9, MS4A14, PISD, EDEM1, ZRSR2, DNAJC30, UBE2T, SLC8B1, PLOD1, EIF2B2, GOLGA8A, RPL11, TIAM1, CYP2U1, RIGI, EIF3D, FASLG, MFGE8, TCN1, TMEM244, TCEAL2, HTRA1, HDHD5, PSMB10, COL6A1, CENPM, GTF2E2, TMEM25, HPD, MB21D2, EMC9, RPL19, PPP1R16B, COL17A1, H3-3B, TNRC6C, CDCA8, KNTC1, THEMIS, SAMD3, JUP, SH2D2A, SH2B3, ATP6V0A2, POP4, ZDHHC7, MEF2D, FAM117B, GPR183, TMED1, PSMA5, FBXL6, SARAF, TBC1D10A, KLHDC8B, UHRF1, CD1A, STN1, DAPK1, GTPBP2, GPD2, SLC3A2, OIP5, OVGP1, ZFP42, TUBG1, GIGYF2, DGKE, CIC, VIM, PHF3, SLAMF7, MTF1, TRIM28, EPHA1, GZMA, DUSP23, BYSL, ZBTB32, NAP1L3, PHGDH, NOSIP, CHEK1, ZNF609, DDAH2, SLC61A1, CEP63, CFAP410, RASSF2, IL13RA1, CD70, RSL1D1, RMI2, RPS4Y1, LRIG1, ZDHHC19, KPTN, CMTM8, CYBRD1, TRIM69, PLPPR2, UAP1, SYPL1, PRKAR1A, PLK4, TSLIG3A, SERTAD2, SNRPD3, SPG21, RPL23A, SLC27A3, IFIT1, ICOS, MBOAT1, GARRE1, HAVCR2, AXL, GBP1, ZNF217, KBTBD2, MVB12B, RPS16, FBXL16, NT5E, SLC9A9, HLA-B, BATF, MYBPH, PAQR4, ORC1, PTPN1, MAN1C1, CNIH2, ZUP1, CDKN3, GNGT2, HLA-E, CDCA7, MYH9, EIF3F, FAM171A1, UPB1, DDX60, C8orf76, SETD6, RPL27, WNT7A, DEF8, RNASE6, RFFL, ELK4, ISOC2, PRKDC, KCTD9, CNPY3, HOXB4, RTKN2, GCNT1, KIF11, ETFB, MAP3K4, VPS37C, CRKL, RPS27A, CHST12, XKRX, STAT1, TRAFD1, ZNF746, PLEKHG2, CCNE1, DDB2, CD1B, OAS3, H1-2, BACH2, ETV7, GMNN, EEF2, TRAPPC10, UBE2E2, DUSP19, ADCY3, GSDMD, SPOCK2, AHCY, RAD54L, SPPL2A, EDAR, SPSB1, SPTLC2, KIAA1671, SORBS3, NEIL3, IFI16, SLC75A1, ANKHD1, PARPBP, RNF144A, CX3CR1, BTG1, HMGB2, PRPF8, HSH2D, ATP2A3, FAM110B, POGK, MID1IP1, MTMR10, SUSD3, TSPAN13, LAX1, CD302, ZNF491, XPC, TXK, CD81, SMDT1, SLC10A3, ELF4, C1GALT1, VCAN, POFUT4, TBL1X, ATP1A1, GALNT12, FDFT1, EOMES, HENMT1, HSF2, YARS1, IDH2, SLC45A4, ATP8B2, ATP1B2, CRTAP, EIF2AK2, PIP4P1, INAVA, ST3GAL5, FANCG, NR2F6, CHMP4A, CHI3L2, TOMM20, MFNG, RUBCNL, DYNLRB1, IL6R, ZC2HC1A, SULF2, FXYD5, PPP3CA, PCK2, PDE6D, MED27, DCLRE1A, PDLIM1, FCRL3, SCAP, RPL4, MIEN1, ZNF329, DENND5B, SEC14L1, SPG11, SIL1, MPHOSPH9, SYNE3, CMPK1, DCTPP1, SALL2, ST13, IFT25, PLEKHB1, BOP1, UXT, ARID5B, ARAP2, RFXANK, JAML, SELENOS, PCCB, REC8, PTPA, SDK2, RRP7A, EZH2, RPRM, GPT2, PHF2, DMPK, SNAI3, ACOT9, CCT2, LRPPRC, AKR7A2, POLR2C, TGFBR3, ECH1, HERC5, GTPBP3, SLC22A23, HOOK1, KCNK7, CYB5B, BOLA2, DHCR24, TROAP, PHF10, RPL27A, ANAPC16, CYB561D2, LETMD1, MT2A, ABCC10, PRKCH, CENPW, DDA1, RBCK1, POC1A, B4GALT4, WSB1, UPF1, RPUSD3, OASL, SLC27A2, PSMB9, NDEL1, CEP55, ATF7IP, PARP9, IL11RA, CHMP1B, TMEM208, CACNA2D3, TMEM243, SGK3, IRF7, ALKBH7, CDH2, EIF4B, SLC25A22, IL23A, PSAT1, FBL, DCPS, CNOT7, MCRIP2, DNAJB11, DPP4, OTOF, TMPRSS3, GADD45G, MYC, HMMR, LRRC8D, UCHL1, BST2, NFIC, CHMP6, CTSS, ACVR2A, GPKOW, ILRUN, H2AJ, MELK, FOXO1, MTHFD1, DPP3, SPON1, KLRF1, GZMM, TMEM44, TMEM191B, CFAP36, LEF1, SEC11C, TMCO1, LGR6, NOA1, ZNF419, MAGT1, STAMBPL1, RNF216, TBC1D4, IFIH1, YPEL2, ZBTB34, VPS37D, TTPAL, TIMM10, RABEPK, EXOSC4, MTM1, PEX5, TMX1, MCM4, CPA3, FAM184A, CD72, SUN1, CCR1, CLNS1A, LRRC8A, CARMIL2, NSF, PGGHG, RNF113A, SEL1L3, ATP8A1, AURKAIP1, PIP4K2C, RAC2, PRC1, FAM111A, MT1X, CYTIP, LAMC3, PKP4, SLFN5, FGFBP2, AHCTF1, TJP3, MRPL22, CRADD, ZSCAN18, PELI1, PCNA, HNRNPLL, GPHN, SF3A1, NREP, CHKB, PACS1, PPP3CC, CCND3, KDM5B, RHEX, KLF13, MX1, ASH2L, AGAP3, SETBP1, CRELD2, BAIAP2, MTHFD2, ANKMY2, CST7, TBC1D14, KCTD14, ALDH3A2, KBTBD11, TMEM18, RFC4, FRMPD3, MARK3, CXCL10, DBP, EPS15, NHSL2, IFI6, CRIP2, DIP2B, TRIR, DOCK9, DNAJC1, YIF1A, PLEKHG4, SF3B1, QPRT, HSD17B4, SMC6, GTF3C6, CCNA2, ZNF684, CCL4L2, TAGAP, PHACTR2, C14orf132, C18orf54, ZSCAN29, NUB1, CRACR2B, CAPN5, NIP7, GZMK, CAMTA1, KRT72, TRIB3, SCAND1, PCMT1, TCEAL4, VPREB3, IRF9, TFPT, EIF5A2, KLHL6, HERC3, FOXM1, NME1, ANKFY1, CCL28, CHAF1B, EEF1D, NUP37, SLC35B1, GGH, MAP4K1, CDC45, BUB1B, SRBD1, ETFDH, PROC, RNF103, MYL6B, TMCC1, FIBP, PI16, RPL35A, ACTMAP, ASCL2, RPL39L, MAN2B1, FAM241B, EXD2, KIT, NUP133, GRPEL2, CBX7, PLEK, GLMP, HIPK3, TAGLN2, NIBAN3, VSTM1, NFXL1, MSI2, CXCR2, NCKAP1L, ENPP4, PGLS, YWHAQ, GGT7, SNTB1, CAPN2, DRAXIN, TRIM23, RPS9, ZFYVE26, DENND1B, SNPH, PTTG1, CYP51A1, BLVRA, GPR68, PYM1, ENPP5, TRIM5, RPS14, PLK1, TXNRD1, ACO1, CD3G, CPEB3, SP4, RPL9, ZCWPW1, TARP, PTPN22, JSRP1, PLAAT3, KLHDC4, ACTA2, PCSK5, CDC7, SOX8, ZNF540, KATNBL1, SLAMF6, TBK1, CTDSP2, C1orf216, CDK11B, DUSP22, H4C8, CCT6A, IFI35, SPINK2, ABHD17C, DHX32, COP1, CYP2S1, RSAD2, ASB2, SP140, RPLP0, CENPF, ABCA2, KIF19, NAT14, AHCYL2, SLC35B2, STMN1, SLC20A1, SELENON, IL1RAP, ABLIM1, SMOX, PKMYT1, GNG7, E2F7, AFAP1L2, PRR5, CHLSN, DHRS3, SGO2, MOB3C, JAK1, ARHGAP32, SMG9, LTA, NHLRC2, BTG2, SNX30, DELE1, CNIH1, CERS2, KMT5B, PPFIBP2, SFT2D1, TSPAN18, FHIT, NCAPG, GFI1, ZDHHC11, KRTCAP3, GNG10, CD93, ZNF80, PLAC8, RAD51AP1, CAPN3, ITGB1BP1, TNFRSF21, DMAC1, AP3M2, GADD45B, VENTX, RFX1, TNFRSF18, PTPN4, EIF3H, CD2BP2, QTGAL, MTFR2, PPP2R5C, PELI2, SLC22A17, TRIM26, RAB33A, HNRNPA0, TOPORS, BAG3, FCRL5, SLC16A10, COQ5, LYAR, APOBEC3C, SBK1, RPL15

Column: Table_6.xlsx-Sheet1-Term
Caption: The TFs and their interactions with DEGs  Click here for additional data file
Genes (165): TP53, BMI1, CTNNB1, EP300, WT1, AIRE, TBP, CNOT3, RARG, JARID2, MXI1, STAT5B, TCF3, PPARG, GATA1, TCF7L2, SUZ12, CHD1, FOXP3, NANOG, HNF1A, GATA2, IRF8, RAD21, TAF1, HTT, POLR2A, LMO2, YY1, PAX3, TAL1, CRX, ETS1, PCGF2, SRF, MAFK, CREB1, AR, E2F6, MYB, RARA, NFE2L2, SMARCB1, NFKB1, PBX3, SMC3, STAT5A, MYC, RXRA, ILF2, JUNB, EZH2, SP1, ELK4, KAT2A, YAP1, CBX3, ATF1, LMO4, HDAC8, ZNF263, PML, KDM5A, PPARD, SMAD4, CDKN2AIP, E2F2, HIF1A, HCFC1, UPF1, NFYA, CCNE1, SOX2, ESR1, BACH1, MITF, STAT6, NR4A1, SPI1, ESR2, NR3C1, IRF3, SIN3A, ATF3, TARDBP, BATF, E2F1, JUN, POU5F1, PHC1, TCF12, FOS, SIRT3, SALL4, KLF1, IRF4, NR2F2, RUNX3, UBTF, BCLAF1, HDAC2, NFATC1, TFAP2A, PDX1, SMARCC1, CBFB, SREBF2, SREBF1, ILF3, ELK1, BRCA1, SOX17, SIN3B, ZZZ3, SMARCA4, GATA4, ERG, GFI1B, VDR, PAX5, EGR1, POU2F2, ATF2, CEBPA, FLI1, EED, FOXM1, SP3, NFE2, ZBTB7A, KDM5B, NCOR1, TET1, GATA3, CTCF, MEF2C, CUX1, STAT3, GTF2B, ZNF274, CEBPB, NOTCH1, POLE, HSF1, TRIM28, MYBL2, THAP11, SMAD1, TCF4, E2F4, CLOCK, JUND, BRF2, PRDM1, CDKN1B, MYCN, TP63, KLF5, STAT1, MTF2, SMAD2, RNF2, SETDB1, CCND1, SMAD3

Column: Table_5.xlsx-Sheet1-HJURP
Caption: Common DEGs between COVID-19 and HIV  Click here for additional data file
Genes (391): PTTG1, SPOCK2, MAN1C1, TCN2, ZNF331, PABPC1, NEIL3, ROBO3, KLRF1, GMNN, KLRG1, ZNF329, EPHA4, TOP2A, EDAR, EIF2AK2, CD1A, NUSAP1, HPCAL4, OGFRL1, CACNA2D3, ZDHHC19, SEC11C, BUB1B, FHIT, SPATS2L, RPL15, TIAM1, SCML1, EIF3L, SH2D1A, ZNF491, C2, SORBS3, RCAN3, KLHDC8A, FBXL16, CDKN3, CENPN, PPP2R2B, RPS6KA5, GOLGA8A, ZNF358, PSAT1, EXOSC4, RPL30, RPL13A, ZSWIM5, NME1, TIMM10, RPS3, LEF1, HAPLN3, CDKN1A, PHGDH, DDIT4L, TGFBR2, CDC25A, TAGAP, IL23A, CDCA7, ZSCAN18, MYBPH, NEXN, IL21R, TNFRSF25, SH3YL1, ZIK1, NAP1L3, DBNDD1, RTKN2, CD70, RPS25, ARK2C, GAL3ST4, PLEKHB1, BTG1, KLRD1, IRF4, SAP30, HABP4, CDCA5, SLC16A10, SLC1A4, CLIC5, APOBEC3A, DLGAP5, RPL32, CHI3L2, SOX8, RPL19, IFI44, KLHL34, NCAPG, CNTNAP2, FAM117B, GGH, ICOS, CCNF, XKRX, B3GALT2, HPD, IFI6, CENPM, TPPP3, CD2, HMGB2, SLC12A8, CLIC3, PI16, RPL23A, TRIP13, IL11RA, CDT1, OASL, C2orf15, FABP5, CAPN5, FOXM1, NR3C2, TRIM6, WNT7A, SP4, CXCR6, NT5E, FCER2, CCR7, THNSL1, PTPN4, ZNF419, HERC5, KCNK12, CHAF1B, TMEM106B, PLK1, CCR6, ZNF540, EIF4B, CENPE, UST, AXIN2, ZBTB32, SMOX, EOMES, UPB1, HSF2, FCER1A, PASK, EZH2, GPR84, PRSS23, IL7R, SIL1, LCN2, SDF2L1, SAMD3, SPON1, CD1B, ESPL1, MCM6, RPS14, CYP2S1, SLC38A11, GRPEL2, CDC50B, FASLG, RPS6, HOXC4, MS4A14, DTL, UAP1, RSAD2, RPS12, RYR1, LRIG1, NOG, PRR11, CCNA2, MTHFD1L, TJP3, EEIG1, MID2, AP1S2, FANCI, TGFBI, ACOT7, KIAA1671, PYHIN1, GALNT12, PRF1, CDC20, BIK, PRC1, ISM1, OVGP1, AURKA, CHMP7, CAMK2N1, KRT72, FBXO5, SKA1, CYBRD1, RORC, CRELD2, SLFN5, WIPI1, DBP, RPL9, DOCK9, GZMK, FGFBP2, E2F7, RAD54L, ACVR2A, RPL4, HOOK1, APBA2, MCM2, CPVL, STMN1, ABTB3, NELL2, CD160, SALL2, SULF2, EPHA1, NMT2, TNFRSF21, RPS23, MAD2L1, MYL6B, FAAH2, CCNB1, GZMM, SPINK2, PDZD4, TIMELESS, PRRT1, LRRN3, MX1, CD8B, FCRL3, OAS1, ADCY3, TNFRSF13B, ZNF10, ZBP1, CEP55, SATB1, IFI44L, ZNF80, PLAC8, CD8A, POLQ, MCM4, TGFBR3, CX3CR1, HTRA1, KIF11, KIF2C, DUSP2, RNASE2, GPRASP2, TPX2, NR1D2, FCRL5, MT1G, DHRS3, KCTD14, PIK3IP1, CD4, SIRT4, PAQR4, CD63, CCR10, CDC14A, AURKB, RPL27A, XAF1, CENPF, RGL1, LY6E, DTX3, GADD45G, RECK, GPR174, CCR1, FBXO6, VCAM1, PLEKHG4, CD3G, FBLN2, GLS2, CBLB, KIAA1958, LGR6, C1QB, COL17A1, SQLE, DIP2C, SLC27A2, CD40LG, JSRP1, SERPING1, ABCA1, DNAJB11, KIF20A, TCEA3, TTK, KLHDC7B, GPT2, PKMYT1, SPSB1, UBE2C, PLEKHF1, ENPP5, FGF9, DDAH2, KCND1, HMMR, LDOC1, NDC80, CMPK2, FBLN5, OTOF, PDLIM1, PKIA, PRKCH, CD28, RUNX3, TXNDC11, MT2A, IRF7, KCNK7, RPS27A, FEZ1, ZNF337, CRIP2, SCD, DPP4, TBC1D4, UHRF1, ETV7, HSD3B7, PLSCR1, ABLIM1, PLK4, POLE2, MELK, ARHGAP23, LTA, UCHL1, BACH2, TNRC6C, TCN1, DENND5B, REC8, RTN1, CHEK1, SCAND1, OIP5, KIF15, IFI27L2, CLEC10A, RPS29, KRT73, TROAP, BATF, COL6A1, DCPS, RRM2, PID1, DNAJB1, RPS20, DHCR24, SBK1, PAQR8, DYNC2I2, EPHX2, CCNE1, RAD51AP1, KIT, GPR68, TXK, TUBG1, CDCA8, HKDC1, CYP2U1, EEF1A1, TNFRSF17, ID3
